Paper: PMC12090930
Source: Rummagene, which extracts columns of genes from supplementary tables. Genes are given as human symbols even where the study used another organism, and not in the table's order.

Column: Table_1.XLSX-Fig_2-Unnamed_7
Genes (5): MT-ATP6 MT-CO2 MT-CYB MT-ND2 NDUFS8
